Gene lists read by software from the paper's tables and supplementary files (Rummagene). Names were converted to human gene symbols, whatever the organism studied; row order is not kept.

Genes (48): PARK7, PIK3C3, ENO3, STIP1, CFB, ASPA, AHCY, APOA1, AKR1B1, ACTB, ALB, AHSG, LDHA, TPM3, HSPA1A, HSPA1L, TTN, UCHL3, GAMT, TPM4, AK1, HSPA8, MDH1, FLG2, TPM1, HSPA6, TF, ALDH2, PIK3CG, TPI1, BIN1, HPX, ANXA7, VIM, HSPA1B, ACTA1, CKM, FBP1, IMPA1, PGK1, GPI, PGM1, AFP, TPM2, VCL, FLNA, LDHB, ARHGDIA
Column: pone.0150605.s003.doc-0-Gene_name
Caption: eight of the 18 spots/proteins that were significantly changing at day 7 post mortem. **S2 Table**  Biological function of the identified protein/fragment spots in porcine centrifugal drip (phenotypes and time course comparisons).aSpot numbers refer to Fig 3 in [15]. bBiological process of the proteins obtained using PANTHER analysis [25]. cComparison where the protein was significantly different [phenotype (PH), time course (TC)].(DOC)  Click here for additional data file

Paper: PMC4780776
